Paper: PMC13754783 (part 3 of 4)
Source: Rummagene, which extracts columns of genes from supplementary tables. Genes are given as human symbols even where the study used another organism, and not in the table's order.

Column: 41514_2026_388_MOESM5_ESM.xlsx-IPF_HealthyIR_vs_AllLists_FULL-gene_key; 41514_2026_388_MOESM5_ESM.xlsx-IPF_HealthyIR_vs_AllLists_FULL-gene
Genes (27): TNF, CUL9, CXCL1, IL1B, CCL22, IL5, IL2, AMH, MMP7, VEGFA, IL27, IL10, IL13, CCL2, IL6, GDF15, INHBA, IL17A, CCL17, CD40LG, IL18, IL4, CXCL8, IL1RN, C5, AGER, IL1A

Column: 41514_2026_388_MOESM5_ESM.xlsx-IPF_HealthyIR_vs_AllLists_FULL-kit_name
Genes (13): MIF, IL1RN, IL5, IL17A, TNF, IL18, IL6, IL2, IL27, IL10, IL13, IL4, C5

Column: 41514_2026_388_MOESM6_ESM.xlsx-bisque-Unnamed_0
Genes (709): BBS12, ATP7A, KLF9, COL4A6, RASGRF2, LRRTM4, MAML3, CCDC117, TMEM71, FAM168A, CHRD, ZNF790, TEX46, DNAJB9, TBC1D22B, MBOAT2, LRCH2, UBA5, VNN2, PCMTD1, CDR2, CTSS, PID1, ZKSCAN8, YAP1, ZSWIM1, MBD4, PODXL2, MSL1, NDUFB4, SP3, C2CD4A, EEIG2, KPNA5, PDK4, HPSE2, PPARGC1A, ZNF251, AGPAT4, ARHGEF37, HIPK1, PCDHGB7, ABHD17C, HSD11B1, LGALSL, MRFAP1L1, SMG7, TRPT1, FOXO1, NOX5, PPP2R1B, ZNF570, PNPLA8, LRRK2, AKAP11, ANKRD37, IGIP, WDR35, ATP2B1, WNT5A, NSRP1, SDK1, SLC67A2, CLDND1, NPIPB8, LRIG1, CEP70, IGFBP1, ZNF627, IL13RA2, PHF7, ARID4B, ZNF493, SETD5, OCIAD1, SPEGNB, RNMT, SLITRK6, IL1B, BNIP2, NSMCE1, TMEFF2, RSF1, LRRN3, H3C13, ETS2, PGAM1, PLOD2, WFDC2, TLE3, ZNF322, EBF3, CACNA2D4, STAMBPL1, SLCO2A1, ADIPOR2, ZNF740, KLHL5, ERO1B, RNF208, PELI1, BIRC3, SNTB1, SIK3, HYAL3, PLEKHA3, IL7, BAIAP3, TOR1AIP2, RAB20, TRIM9, NRXN1, SEPTIN3, MAML2, ACVR2A, TMEM68, FGL2, VAMP2, DPY19L3, LRP5, TMBIM4, MXD1, ABHD6, PLCH1, FAT1, ZNF521, CAAP1, ALDOC, ISM1, C1GALT1C1, IGFBP5, PGK1, CXCL8, ADAMTS9, SH3YL1, ZNF503, TMEM132A, TGFBR1, PI3, ODF2L, UNG, PNMA8A, AKR1B1, CCDC91, ABCC4, ACACB, LPL, SEMA6D, CTNNB1, MED12, ATRNL1, BEND5, PEX11A, CSF2RA, PCNX1, ZNF451, IL21R, RPS6KA5, CA9, ACIN1, TSC22D1, DHX40, ZNF83, LIF, ALKBH5, CIMAP3, PNRC1, DERL3, C2CD4B, RNF24, FBXO21, H3C6, PSD3, MMP3, MIA3, ZBED1, YIPF4, ZNF664, TTC32, KMT2A, USP42, LCA5, TMEM217, TRPA1, SLC22A5, IL6, SPRY1, SLC71A1, ZNF24, PTCH1, BACH2, KBTBD7, EPN3, SLC25A45, CCDC160, TCIM, TMEM100, SEC62, TLCD4, ZFHX3, PRG4, TRO, PLCG1, IFT81, CALCRL, ATXN7L3B, NDP, SPOCK3, SLC11A2, RELL1, CACNB2, AZI2, CXCL10, ASMTL, BAG1, GATM, SYVN1, PF4V1, IFIT1, ADGRA3, HIF1A, RPS6KA2, DUSP16, ZSWIM5, TBC1D19, POFUT4, MT1H, IP6K2, MIA, PBX1, CXCL1, SPAG4, DLG4, CST1, SYT3, ZNF615, OARD1, KDM3A, THRB, SLIT2, PTPRO, CNBD2, ATAT1, SLC26A7, SERP2, FBH1, ZBTB33, TSACC, MT3, RLF, GLB1L, CHST2, ADAMTSL2, PHLDA1, CCDC68, PAPPA, ADH4, TET2, PDE4D, KCNE5, SYTL5, TSLP, ZBTB10, IKZF5, EFHC2, CXCR4, KRT20, RNF214, LRRC56, CDC40, GRIK1, TMEM164, FZD1, ARL6, BMP2, RNF175, SLC30A1, FGF18, EPOP, CITED4, ABHD16A, CFLAR, SECISBP2L, ZC3H12A, BCL2L11, DNAJC14, WASL, PNCK, GNG14, ADAM28, TFPI2, CYP2S1, DRC8, APOBEC3H, EREG, GOLGA8A, SNUPN, DNAAF2, DTWD1, PUM2, MEX3A, TAC1, KRIT1, GLCE, ELOVL7, CACNB3, USF1, GPCPD1, MPHOSPH8, PPP1R1C, NR4A2, DNER, AHI1, CREB5, TREM1, VWA5A, CHEK2, ZNF25, SIK2, PHF12, PPOX, BTN2A2, TNFSF15, ZBTB1, KLHL15, HILPDA, FLRT3, ZNF404, RAB3D, METTL21A, DIRAS3, MAN1A1, GRIP2, PTGER4, GJA1, PNISR, ANKS1A, INPP5F, IL36R, PRKAR2B, FGF11, PIEZO2, SCG5, KANSL1L, ABL1, ADSS1, FAM117B, ARHGAP44, DOCK4, QPCT, CLU, SLC25A15, HTATSF1, TMEM107, SLCO3A1, WWTR1, ACSL4, HYOU1, TMEM64, CHD6, SATB1, IGFBP2, IRAK2, STK35, NR1D2, CCL2, CD1D, PMEL, ZNF709, ATM, ZNF221, GNAI1, SYT17, NDNF, CXCL6, FBXL20, PDZD2, FAM13A, MSANTD4, SAV1, ESYT2, ADGRL2, FCGR1A, VNN1, CXCL2, CDHR2, ABHD17B, MPHOSPH6, HEXIM1, SRSF11, VEGFA, SPAST, MARCHF6, ADSS2, ZFR, SLC44A1, STAG3, GOLGA6L9, LEPR, ERN1, VEGFD, CEP19, KLHL28, RNF38, ATP1B2, CHGB, NUDT4B, VASH2, PTAR1, PCDHB4, SEMA4C, PRL, BAZ2B, MSRB2, SLC31A1, AK4, ZNF638, CCK, FRAT2, PROCR, NAMPT, SYT11, BCL9, GRB14, SNED1, RYK, PFKFB3, ADPGK, TP53BP1, GSAP, STON1-GTF2A1L, CBR4, CST5, RNF152, KIAA0408, PRKAR1A, TMEM139, NEGR1, TBC1D3C, LNP1, NUDT3, N4BP2, MFSD6, LTBP1, CCL3L3, PDE3B, PCDHGB2, RWDD2A, CCL20, LPAR1, CTTNBP2, EID1, ZNF707, XPR1, TRPS1, SLC6A15, SAMD8, PPP1R3F, PDLIM3, CRKL, AHR, MINPP1, CXCL5, CXCL11, PARM1, IKBKB, TFB1M, RNF215, ZNF248, ACAD8, GNLY, SCG2, CEP350, CREBZF, GRIN1, ADAMTSL3, ZNF835, NOTCH4, ACP2, SOX15, PAQR5, DHX32, NCKIPSD, PILRA, GPBP1L1, BMPR1A, UVSSA, GKAP1, RBM4B, ZNF654, CASD1, CALCA, TMX4, CFAP36, SHC4, PIGT, PRICKLE2, P2RY1, UST, HPCA, IL20, KRTAP20-2, ARID1B, PLAT, TMEM165, ENTREP2, RDH11, ENO3, CFAP161, ARID2, ELF1, MAGED4, TBK1, KIAA1958, NDUFV2, ISOC1, KYNU, SOS1, ZBTB7B, SVIL, CCR7, TNFSF13B, FSTL4, PAIP1, TAP2, ACAD11, BRSK1, BPNT2, OSGIN2, SOX4, CFAP92, TGIF1, HHIPL2, COMMD3-BMI1, ZNF292, AKAP10, CABP1, WASF3, PCDHGA9, PTGS2, SNX25, ST6GALNAC3, ARHGAP28, MEX3C, TUT1, CDK14, ZNF112, RIPK3, DNAH17, PGM2L1, CDH8, CHD2, LYPD6B, EFNA3, DPY19L1, LRRC23, TM2D2, TNKS2, MPZ, SLC23A2, KRTAP3-2, NUDT4, BRMS1L, CST2, OLAH, ANKRD10, SLC39A1, EHF, SPRY3, STAT4, GRIPAP1, SOS2, HECTD4, FAM222B, PDS5B, SLCO2B1, ARHGAP6, GNG13, PAIP2, ALG5, SEMA3D, SINHCAF, FANCC, SEL1L3, MTTP, PPP4R3B, CNOT8, HACE1, PHC1, GBE1, RHOU, CNTN4, ZFP2, ARRDC3, BNIP3L, STC1, DNMT3A, ENC1, DYNC2I1, ICAM1, KCNE4, CXCL3, ANKRD42, MDP1, KRABD5, ZDBF2, TNFSF18, IST1, DUSP4, CNOT6L, CRIPT, FGF2, ANKZF1, ITPRID2, MXI1, REL, RAPH1, POU2F1, ASL, PDE4B, GSPT2, IDO1, BACE2, NRG1, THAP9, MUCL1, CEP95, MAFF, PLA2G4A, ZC3H12C, NUDT7, BCL2A1, USF3, IMMP2L, TNFSF13, CAMK1D, YES1, GNG11, FAM162A, ZNF8, COL4A5, CSF3, KLKB1, CNIH1, HSPA2, KDM2A, GPR146, DGKE, GK, PRKD1, KDM6B, PIGF, ALKAL2, GAREM1, UNC13D, FOXJ3, TM9SF1, TENM1, TUT4, BTAF1, CELSR3, SSBP3, ZDHHC23, LEPROTL1, ALKBH4, CST4, CLDN15, FSIP2, ANKRD12, EGLN1, BET1, NFKBIZ, SF3B1, SPATA6, PF4, SNRK, ZNF630, BNIP3, RBP4, PLXDC1, LMAN1L, RICTOR, NPC1L1, TNIP1, DYNLRB2, EDEM3, CARF, MAGEF1, FAM110B, IL1A, VHL, AKAP7, EFCAB12, MLXIPL, CXXC4, AREG, TEAD2, ZSCAN2, ZNF609, TMPRSS5, ZFC3H1, KBTBD6, BMPR2, ZCCHC2, RASL11A, KDM3B, NAB1, HMBOX1, PRSS53

Column: 41514_2026_388_MOESM6_ESM.xlsx-brown-Unnamed_0
Genes (379): CSF1, PCDHB11, PIP5K1C, B4GALT6, LRAT, CELSR1, NPIPA8, SHPRH, GADL1, PDCD7, CYP2U1, TRAF1, SMCO2, PAN2, TMEM47, LACTB, UBD, ALB, DRD4, PPP1R3E, PRAG1, ENDOD1, SLC27A1, PLEKHA7, RPP25, RTN4RL2, LYNX1, TLR2, ADH1B, CTSK, H2BC21, KCNJ6, DUSP9, PLXNC1, CAV3, STEAP2, KCNK7, NRL, S100A14, MPZL1, PTGFR, TNS2, IGF2R, PRELP, FAM193B, PANX2, ZNHIT1, PLEKHA4, METTL25, PDZRN3, EPSTI1, TM4SF19, CCDC102B, ABCA9, EPM2A, MME, HAPLN4, IL16, AMY2B, TXLNB, EIF4EBP3, GPX4, SEPTIN4, C1QTNF7, TP53INP2, H2BC11, CHST7, SPATA13, ITGB8, TP53TG3D, PTGDS, AP3B2, TSTD2, ERV3-1, TGFBR3L, MUSK, ASAH1, CYP7B1, HEXB, SLC26A1, SIRT4, PCDHGA7, MYO15B, SMYD3, IL12RB1, LAMA4, TMEM178B, HSPB2, ELF3, CNTN5, RHOD, SCUBE1, FGF14, SYP, ADAMDEC1, JAG2, SREBF1, VWA1, SPR, CCL8, FERMT3, SLC43A1, CNTD1, MGAT1, CYP3A7, ETV7, MLLT6, ZBTB44, IL17RD, RSPO3, MKNK2, ADCY4, DLL1, PSG7, SH3RF3, HEG1, PHF8, AGT, PACRG, DYSF, CITED2, SOCS1, CELF6, S1PR2, TCN2, HSD17B12, RIMBP3B, SH3BP4, PCDH10, CACNA1A, H2AB2, CCL11, RAG2, TRPM4, ADAMTS18, GOLGA8N, GNPTG, ZNF608, SPMIP1, SHC3, INSR, RAB3IL1, ZNF566, KIF3C, IL4I1, H2AC18, LYNX1-SLURP2, MOXD1, MYO1D, METTL8, C2, TYMP, ZNF607, AKAP13, PRODH, SOD2, VAV3, HSF4, LAMA1, STARD5, TSPOAP1, H2BC12, EFCC1, LCNL1, MEIS3, CDKN2B, GSG1, NFKBIE, BCL6, TMEM171, SPI1, APOA1, ZNF385D, MGAT5, RAPGEF5, H4C8, NOTUM, LZTS3, GOLGA8Q, ENPP1, FOXO4, GATAD1, MYH15, KLHL41, PAGE2, MCHR1, PYGL, TBC1D3H, RAB27B, HAP1, RBP5, AP2A1, PGA3, PCDHGC3, KCP, KANK2, TOR1B, DNAJC5, RASL12, RXRA, ASIP, HCLS1, NFKBIA, TTC21A, PPL, BAMBI, MEIS1, TACSTD2, N4BP2L1, CHURC1-FNTB, SLC9A9, FAM220A, PDE4A, PGA4, POC1B-GALNT4, FAM133A, H2AC19, CYTH3, PCDHGA5, TMT1A, TF, ZSWIM9, TNFRSF10D, TBC1D3B, CIMAP1B, RIMBP3, PSG6, H2BC4, SLC1A3, ST8SIA1, MAP3K8, MYLIP, APOE, ICOSLG, DKKL1, CKLF-CMTM1, GCAT, SLC39A8, FSBP, SURF1, PLA2G15, ABR, OSBPL8, NCOA1, H2AC6, COL22A1, PCDHB2, PRCD, CCDC163, PLK5, ZNF432, CFB, ZNF362, ZNF438, SYNGAP1, CD7, EPDR1, CCL5, GREB1, MPC2, PLA2G4C, CFAP91, TACR3, TNFRSF18, ADORA2A, APOC1, CYP1B1, CES1, SLC7A7, TGM3, TMEM131L, CCL7, FOXP3, ZFAND4, SLC7A8, NEFH, LRRC25, WIPI2, RHOQ, MMP23B, PGAP6, CDK18, ELOVL2, TRIM47, CAPN12, TRIM52, MMP27, SLC6A6, OSR1, PGGHG, ACP5, LYPD5, IL34, SMIM10L2B, CDC42EP4, GRIK4, CD37, LRRC32, NBPF14, PSG11, VSIG10, FAM117A, ZNF883, FBXO24, MAFB, PABPC4L, TREM2, NDST2, PYGO1, FGFR4, LRIG3, CDIPT, CHI3L1, DNAH10, QPRT, EMILIN1, CHI3L2, BBOX1, PLEKHG5, MYBPH, CALHM6, TCP10L, KCNS2, SLC51B, TMEM119, H2AB3, EMID1, ZNF165, RASSF5, GCH1, AMBP, RFTN2, PNLDC1, DDX17, TMEM154, MSMB, CDO1, CD82, CCDC183, IQCN, SDK2, ATF6B, FAM53B, IKBKE, ERMP1, BLCAP, ELMOD1, SMTNL2, CH25H, OTUD1, NXF3, LPCAT2, PGA5, AFAP1L2, SH3PXD2B, CCDC154, WTAP, DSG2, GAS7, IQGAP2, PTGES, NKIRAS1, CYP21A2, EVI5L, TNFAIP2, KLK4, IL6ST, SLC27A3, CYP27A1, FITM1, GLI3, LINC02210-CRHR1, SCN7A, SGIP1, MACF1, MT-ND4, GPR35, DPP10, CNTNAP4

Column: 41514_2026_388_MOESM6_ESM.xlsx-darkgrey-Unnamed_0
Genes (976): PPP1CA, PRC1, MRPL39, LARP1B, HJURP, MTMR2, GMPPB, CAPN15, NUP35, TUBB, DIMT1, INO80E, NASP, IQCJ-SCHIP1, EED, CDCA2, SRRT, POLD3, NELFB, NPM1, CCT3, RAD18, NAA15, MCM4, ADAMTS6, GTF2H4, SMC3, NEIL3, BCAR3, TPRKB, GTSE1, DTYMK, BLM, PPP2R3A, RFC2, ITPA, TRAIP, MRPL3, CHAC2, NSUN5, FANCI, U2SURP, SPRY2, RAMAC, RHOB, DUS1L, WDR90, SZRD1, APOBEC3B, HMGN2, SPHK1, STIP1, LYPLA2, UBE2J2, SCLT1, KHDRBS3, NDOR1, CCT4, BUB1B, TELO2, GAR1, PPRC1, KIF15, TROAP, SPIN4, TENT4A, SENP1, ODF2, PBK, CDC42EP1, SACK1D, NUSAP1, TOMM34, ATAD5, SUZ12, HASPIN, AUP1, MRPS2, RAD21, ENO1, NELFE, PITPNB, RRP1B, NOP58, ARPC5, BDP1, RRP12, CSE1L, PHB2, CHST3, MELK, ACTN1, RPL39L, TIMM13, SACK1G, FASTKD4, PSMD7, UBE2N, CENPW, KHDRBS1, USP38, SPAG5, FBXO45, IPO4, BUD13, EEF1E1, DDX31, ZNF672, TRA2B, CDK1, HCCS, MUS81, EIF3J, PINX1, UCK2, STRN4, DIAPH3, PGAM5, ERCC6L, MIOS, TIMM8A, H2AZ2, MTFR2, PUS7, TMEM201, H3-3B, DPF1, DHX33, MRM3, TCP1, SSRP1, ESPL1, HARS1, HSPBP1, BOP1, CLSPN, ABHD11, CENPI, VPS25, NOP16, DENR, INCENP, EXOSC2, EIF3B, CCT2, TCF19, EBNA1BP2, CHCHD3, CHTOP, TIMM50, CCHCR1, WWC3, CEP55, KIF22, SMC1A, AEN, STOML2, PRPF3, CENPH, PUM3, BICD1, SGO1, SKA3, PHF5A, GTF2H2, CENPN, RECQL4, CCDC15, DGKZ, EIF3M, HNRNPU, ERH, CDC45, NUP155, UCHL5, RAC1, PFN1, GINS1, NUP205, NUP58, DDX55, CFAP20, MRPL15, RFWD3, CKAP2L, VDAC3, ETS1, UBAP2, PRMT1, MZT1, BTBD10, FBL, TLNRD1, EIF5A, DGCR8, TICRR, NEMP1, EFTUD2, DHX15, ACOT9, TEX30, MCRIP1, RRM2, PCBP2, GRWD1, XRCC2, WDR4, SLC25A32, DCUN1D5, DDX21, RANBP1, EIF1AD, TEX10, PLRG1, CCT8, SYNCRIP, PA2G4, DEPDC1, PIMREG, PNP, LYAR, FAM216A, GLRX3, TPM4, TCERG1, CAD, HAUS5, ZMYND19, RBM19, PNO1, NONO, PSMD3, EIF3D, UBR7, CLUH, FLNA, RBBP8, GMPS, BMAL2, RAD51, WDHD1, MCM10, GSTCD, CCDC137, DHX9, CGAS, CEP135, INTS11, TES, SRSF10, FUBP1, EXOSC8, CDC5L, SH3BP5L, PWP1, ATAD3B, TFDP1, RFLNB, SLC25A25, PRPF31, RAN, ILKAP, MASTL, WDR76, ACTL6A, DVL1, ZNF93, RRP8, PPP1R15A, ATP10A, WAPL, WDR46, SNRPD1, TARS1, CSRNP1, GINS3, HAUS2, CBX1, PPP2R2A, UBE2C, BCCIP, MRPL9, TACC3, BLMH, ZPR1, HGH1, RBL1, STIL, TRIP13, SHCBP1, CS, NEDD1, KIF24, DOT1L, NCAPG, FABP5, SPINDOC, MND1, GNPNAT1, DDX18, HNRNPD, ZNF22, MLX, MAK16, SDE2, RBM28, PLCB3, TOPBP1, BRPF1, RCE1, FSTL3, EIF2B1, RBMX, MRM2, CMC2, EXOSC9, MRPL12, LMNB2, PAK1IP1, GRK6, LRRC59, TRABD, IPO7, CDC42SE1, RCL1, TDP1, MRPS7, ESCO2, SNRPE, TOE1, DHX34, URB2, KLF6, E2F1, HNRNPH1, DUS3L, VASP, NUF2, SPC25, UMPS, NOLC1, NOL7, POP1, UTP20, SLC25A13, PSMD14, NUDCD1, LRWD1, CCNB2, RIC8A, AFAP1L1, HEATR3, BRMS1, CDCA3, CDC25C, CDCA5, METTL1, DCAF15, APEX2, DDIAS, MRTO4, PPP1R14B, PPP1R15B, ARHGAP11A, TNFRSF12A, CENPU, MTBP, MPDU1, MTHFD1, KLF2, NUP188, RFC5, ATP1B1, TRMT6, NCAPH, MCM2, NRM, NTMT1, PRPF38A, FJX1, KIF2C, BRCA1, MCM7, PPIH, PDLIM7, VPS37B, DTL, PES1, PSMD2, CCT6A, RRP1, LRRC45, ELK3, RTEL1, SPDL1, WDR77, BAZ1A, FKBP5, GINS2, SLC52A2, YARS1, PLEKHO1, CENPK, CASP2, DLGAP5, LRR1, PQBP1, SMC6, CHEK1, GADD45B, POLQ, XRCC5, PPP1R18, ZNF207, POLR2D, NOL11, WDR62, MYBL2, NUCLEOLIN, ASB6, DUSP7, CCNF, POLA2, EIF4G1, DHX16, MAD2L1, SERBP1, CSTF2, IPO5, REXO1, STRAP, FARSA, KIF4A, HMGB1, UTP25, SF3B2, SMC2, SLC25A5, RMI1, B3GLCT, PSME4, PRIM1, BIRC5, SLC27A4, KTI12, RGS20, RPP30, ORC1, NFATC2IP, SFPQ, FAM241A, AARSD1, PXN, NOC4L, RPF1, TOMM6, SFSWAP, PSMC3, KIF18B, CCDC86, PSMA7, CMSS1, DAZAP1, OIP5, IFRD2, IQGAP3, TUBG1, PWP2, HNRNPA1, HMGB2, AMIGO2, MSN, DDX27, PPAT, ATRIP, HNRNPA3, CEP128, NSUN2, SAP30BP, TEAD4, TGFB1I1, BYSL, ARPC5L, UBE3C, TAGLN2, TMPO, CHAF1A, DDX39A, CLN6, LRRFIP1, CHTF18, HIRIP3, WDR1, PSMG3, NT5C, RACGAP1, ACTR5, SPC24, PCLAF, BICD2, YRDC, HSPD1, H2AZ1, NOL6, OTUD4, ADSL, UTP4, RASA3, PSMD13, THOP1, PAFAH1B3, PPM1G, AMD1, SRF, PLK4, FOSL1, FBXO5, NOL10, RUVBL2, KPNA2, MTAP, RBM22, KCTD5, MSH2, ZBED4, MCM3, EPHA2, PARP1, WRAP53, SHPK, HNRNPR, ILF2, RFC4, PARPBP, PDSS1, DKC1, NIFK, PSRC1, NIP7, FGFR1OP2, CTPS1, RIF1, TYMS, MAPK8, FEN1, CNOT9, ORC6, SERTAD1, CAP1, JMJD6, STX1A, FUS, SMAGP, SUV39H1, BANF1, NR2C2AP, EIF4H, CNTROB, PPP1CC, TEDC2, FBXL6, CDC6, RELT, HROB, RNASEH2A, ITGA5, KNSTRN, CDC25A, MCM8, PFAS, ACTG1, MCMBP, HSPA9, PARP2, FTSJ1, DNMT1, ZBTB9, DDX56, OXSR1, CYCS, MDC1, KIF23, ABCF1, CEP72, LRRC8C, CCT5, EXO5, CCNA2, RRP36, HSPA8, NCAPD3, SCNM1, IER2, NDC1, NOC3L, TOMM40, EIF4E, PPP6R1, DR1, LARP4B, NOP2, PPP2CA, UTP15, ASF1B, BCL7A, PTMA, MCM5, CDC7, SMARCB1, DSCC1, PCGF6, ABCE1, EIF2S1, CLIC1, CCDC34, ATAD2, ZYX, UTP14A, CEP85, TRMT61A, SNAPC2, SKA1, ACD, TTK, ELP6, UBE2T, FAAP100, CNST, SRSF7, LTV1, E2F8, RFC3, METAP1, CPAP, HNRNPK, POLR3K, TK1, EME1, NUDT15, SASS6, TTI1, BCL2L12, SNRNP40, SLC25A10, POLG, SUPT16H, PUS1, MAPKAPK5, TAF5L, TIMM21, ZW10, FERMT2, ATAD3A, UBE2I, CRLF3, SNRPA1, CDK2, FANCG, GTPBP4, LRRC8A, PGBD1, SLC5A6, JPT1, PLP2, PPIL1, TARDBP, PLEKHJ1, DCLRE1B, RAB35, SSR3, SET, RALY, RRM1, NDC80, MRPL4, FANCD2, NOC2L, PSMC3IP, HNRNPM, PBDC1, NUDC, NUP54, GSPT1, CENPL, CDCA4, RABGEF1, NRAS, POLD2, ELOF1, CBX5, WDR74, ZWILCH, NUP85, CENPT, MCRS1, DSN1, SLC7A1, TUBB6, FRG1, PLAUR, DEK, NXT1, EZH2, OGG1, POLD1, DFFA, HAT1, PPP5C, ADRM1, SNRPF, PURB, REXO4, YWHAH, PPAN, BRCA2, CYC1, DDX23, CCDC59, NGDN, SRSF3, ZWINT, CIAPIN1, ZGRF1, AURKB, EXO1, DHFR, CENPM, TTLL12, SF3B4, RAB14, POLE, HNRNPH3, UTP18, TUBB4B, NUFIP1, DBF4, SERPINE1, DEPDC1B, GGCT, MED27, RAD51AP1, GNAI3, SEMA7A, ALYREF, USP31, SACS, RAD54L, TEDC1, KIF11, ZNF511, TSR1, LIN9, EIF2B5, ENOPH1, KARS1, DHX38, EIF1, HMGA2, FAM180A, POLE3, PTBP1, TUBA1C, DHX37, DIAPH1, U2AF2, DBF4B, DNA2, ZNF367, CBFB, RFT1, KPNB1, DNAJA3, DHX30, EIF4A1, E2F4, SRFBP1, TIMM44, CDCA8, MRPL27, MKI67, COPS3, DCTPP1, RNPS1, GPN1, MSTO1, TCOF1, KLF10, RPF2, GJC1, CDT1, CENPO, FOXRED1, USP1, DCAF13, ZC3H18, HGS, ADPRS, LIG1, TONSL, PRELID1, RHEB, AIMP2, LSM2, HNRNPAB, RNF126, POLDIP2, FARSB, PSMD6, BRIP1, MARCHF3, UTP11, CKS1B, PSMD12, PLCXD1, PNPT1, SEH1L, ERCC1, BAK1, CCT7, HSP90AB1, PTGES3, SNRNP200, UBE2D2, SMPD4, POC1A, NUP93, RAD54B, CHAF1B, PUF60, PRMT5, CPNE2, PKN3, KNTC1, NPM3, PSMC6, NCAPG2, AATF, LSM11, DCK, RBM17, ANKLE2, TDG, PTPDC1, POLR1G, MARS2, AGPAT5, BUB1, ZCCHC8, SLC25A17, HIVEP2, BRD9, NUP107, ARHGEF1, POLE2, HNRNPF, YJU2, RIOK1, RPUSD1, FAM111A, SERPINB8, GEMIN5, PDCD11, WDR5, SPTLC2, MIS18A, TIMELESS, PDLIM5, CIP2A, DUSP1, ATG3, NUP153, BTBD6, ANLN, GMNN, SPRY4, CCN1, MYO9B, PRPF4, KIFC1, DNAJC9, ARPC4, GNL2, CACYBP, U2AF1, HAUS8, ANKRD40, RPL26L1, DDX41, SLC25A19, IMP4, JPT2, NOL12, TMEM41A, USP13, KCNMA1, HAS2, RCC1, YEATS4, POLA1, PKMYT1, XPO5, HYLS1, ARHGAP19, METTL17, SYNJ2, PRKDC, POLR1E, DONSON, DPM2, NOP56, XRCC3, SGO2, CRY1, C1QTNF2, MRPL58, SNRPB, FANCA, DYNC2I2, CYRIB, HELLS, TRMT1, CD274, CEP78, SNRPB2, PICALM, DUSP14, KNL1, MICALL1, SRSF1, FADD, SNRPG, NCAPH2, RBM8A, VRK1, MAPRE1, HNRNPL, UBE2M, EXOSC10, NUP62, PDF, GTF3C5, SAE1, TPX2, EIF5, GPATCH4, TNPO3, SNRPC, TTC4, MICAL2, MTG1, SUV39H2, MGME1, WBP4, RRP9, UHRF1, BARD1, NOP14, TIMM10, ITPRIP, UBA2, BUB3, MAD2L2, AUNIP, MAGOH, TUBGCP3, TRIM28, TOP2A, CDC20, MSH5, ERVK3-1, FIGNL1, ODC1, MRPL11, TIMCC, VARS1, SMTN

Column: 41514_2026_388_MOESM6_ESM.xlsx-dimgrey-Unnamed_0
Genes (739): NR2C2, KAT6B, ACADS, AGPAT1, RPL13A, ZNF688, SLFN5, TTYH3, TBX3, MAGEH1, ZNRF1, LRSAM1, SOX12, GYPC, CTSA, ZNF213, TNRC6B, EYA4, ZEB2, DIS3L, GATD1, H4C11, SAMD14, ZDHHC1, FAM174A, CAMK2N2, RAB43, CBY1, GAMT, OSBPL7, SMIM3, NOP53, FYRD1, RNF213, DBP, SCAMP3, JUND, ZNF208, SLC26A11, KEAP1, DEFB104B, TSEN34, MTCL2, PRRT1, POMGNT1, TBC1D17, MRPL34, GCNT2, RNF167, FBXL8, REV3L, PYROXD2, FLYWCH1, ANAPC16, OBSCN, ZNF524, ZNF837, RAB11B, LAMP1, ATOSB, LAMA5, SCAMP1, ORAI2, OGFOD3, CUEDC2, RTL8A, PCDHGA2, SCRN2, TBX5, RBBP6, SLC26A6, NRG2, CERS1, ANGEL1, TIMMDC1, SV2A, NOL3, KIF13B, MIDN, NRSN2, FOXF2, IFT140, ZBTB22, SMIM1, MIF, TRIM65, ZNF581, CYBA, ZFTA, NFATC4, FOXF1, SYNGR2, BSCL2, BATF2, WASHC1, OLFML2A, BICRA, SMARCD2, TNKS, CBARP, BOD1, PLPPR2, PLP1, SOX5, SPPL2A, GSTZ1, NADSYN1, GPRASP2, USP19, FBXW5, NR0B1, RAB40C, DYRK1B, FAM20C, VAX2, CDKN1A, ARRDC2, PWWP2B, AKR7A2, SULT1A4, SLC25A37, ERO1A, GSN, EVC, HDAC6, HMG20B, ZCCHC3, ARSG, AK9, IRF2, THUMPD1, CCNL2, SHISA5, RPP25L, GAL3ST4, PHF3, DCP1B, IQSEC2, MAST3, BCL3, CERS2, NFIL3, NICN1, H2BC5, MARCKS, VPS9D1, ARHGEF18, SAP30, PTPRS, FBXL14, CSNK1G2, LRRC20, SLC25A42, LAMTOR2, GID4, LRP3, BMF, ZNF777, BLOC1S3, PRICKLE3, HTATIP2, PHF1, INTS3, CENPB, ADAMTS15, MAN2A2, SCAND1, IRF9, SLC38A10, FKBP8, NR1H3, RALGDS, PRPF40B, SEPTIN1, UQCC1, CYB561A3, PHIP, TRIM32, UBALD2, PHF21A, UBOX5, HSD17B8, TMEM259, TTC9, MLLT1, MON1B, SNX18, GPANK1, KIF1A, NDRG1, BTG2, GIGYF1, ECHDC2, ARHGDIB, GNG2, RFX7, TSHZ1, CMPK2, RNPEP, UBE2H, PARP10, ZBTB4, ACBD4, DENND2D, VGLL4, SLC50A1, OSGIN1, TCAF2, DVL3, TSTD1, IGSF8, MBD6, LENG8, TECPR2, ADAR, TAOK2, SNX9, IRF2BPL, CREB1, SPATA2, SP1, ZNF428, MXD4, SIN3A, TRAF7, ALKBH7, DNALI1, ZKSCAN1, TMEM179B, NCKAP5L, CHCHD10, TRIM41, SEPHS2, CD99, SETD1B, LZTS2, GDF15, STAT2, TRIM16, FLCN, PLXNB2, KLHL11, RHOF, SRRM2, IER5L, MNT, RAPGEF4, TMEM79, ANTXR2, SLC33A2, ABCD1, CLEC11A, NOA1, H2AJ, FBRS, EHMT2, NACC2, TNFRSF19, ALAS1, CPEB2, NIM1K, CHPT1, STAT6, ANO5, CTSD, SLC6A8, SPRED2, SMIM10, EVA1B, SDC3, MED25, RASSF3, PLXNB3, TSPO, MGRN1, PEX6, MPST, TKFC, SSC5D, NUMA1, ATRAID, SLC75A1, IFI16, TRIM8, H2AC25, PPDPF, IRAK3, PROS1, RBPMS, EEF2, GRN, H1-10, AHDC1, ZC3HAV1L, ZNF616, IRF7, RAB4A, CRY2, CYB5R3, GPC2, AGGF1, PCDHGA11, ZFTRAF1, PLPP6, WIZ, PPM1L, HCFC1R1, H2AC13, KLHL26, ZMYM3, SMIM10L1, FBXW4, ANKRD13B, GMCL1, MOSPD3, LDOC1, CRELD1, SLC9A8, CHST12, FBRSL1, ENTPD4, TP53I13, G6PC3, MINK1, GUCD1, MAN2B2, DVL2, LRRC24, ATG2A, RAB8B, YBX3, MEX3D, TCFL5, SNX21, GPX1, ZFP41, TBX2, TSLIG3C, RPL29, PHPT1, UBFD1, TBC1D9B, PFKL, ADAM15, TOB2, CALHM2, CRTC1, SQSTM1, DEXI, IDUA, MLST8, HAGH, HSPA1B, THAP7, TMEM80, RNF112, PNPLA6, ITGA7, CCNG2, FKRP, TAF6L, ZNF628, LUC7L2, TMEM161A, SEMA4B, NPIPB11, PDK1, ABHD14B, TMEM248, SLC35A5, LMAN2, CNPY3, ARL3, ZBTB12, CRAT, MOGS, FBXO44, RBM15B, NAT14, ZNF358, ABHD17A, APLN, FNDC10, ULK1, KLC4, RERE, ARNT, CAPN5, SIX5, GDF1, MT1X, MMP24OS, MYL6B, MAP2K7, THEM6, MAF1, FAM120C, GLI4, VMA22, PDLIM2, RGL2, DNAJC30, TRAFD1, ATN1, GABBR1, RGS11, SYNGR3, CAPS, UBXN4, PSMB8, TAPBP, SRD5A1, CD14, RILP, INPPL1, TM7SF3, PIP4P1, UBXN6, B2M, TNPO2, PIKFYVE, WDR26, PODNL1, KRT4, IRF2BP1, RGP1, OSBPL5, NAP1L1, THYN1, TWIST1, ZNF687, CUL7, CREBRF, TMEM101, SEMA3B, MCC, ZNF865, MIGA2, TNFRSF10C, ZBTB7A, CKMT2, OXLD1, EYA2, DZIP1, CDKN1B, PRR12, EHD2, UBA7, TMEM187, CST3, H2AC11, ARAP1, BBC3, CEBPD, DEAF1, USP18, TMEM115, ZNF395, FOXQ1, ZNF74, GABARAP, EMC9, CYP2D7, UBR2, ABHD14A, CDK2AP2, NKD2, RHBDF1, TRADD, TEPSIN, NME3, MT1G, REPIN1, KCTD12, FAM171A2, TK2, MYPOP, BBLN, VAT1L, TCP11L2, ZNF385A, TBC1D3E, ALDOA, GPSM3, PRDM6, SOBP, TP53INP1, WDTC1, C1QTNF1, SDF4, BSG, NAGLU, NHLRC4, AVPI1, JUP, ACOT8, MPLKIP, CLDN23, PRKG1, TMEM127, CSNK1A1, TERF2IP, INKA2, WDR81, SPPL2B, CBR1, FTH1, HRURF, GDPGP1, IGF1R, ZMAT1, PTDSS2, ZSCAN20, ZSCAN18, PLA2G5, WDR45, RFNG, RGPD1, HIGD2A, ACO2, RTL8B, ZNHIT2, MATCAP1, LRPAP1, FAM43A, NATD1, CCDC88B, SNX33, KLHL38, PPP1R9B, LLGL1, ABCB6, PPP1R37, F11R, H3C10, DHRS13, BTN3A2, IP6K1, TAPBPL, ATF7IP, CYSRT1, CEND1, FCMR, LRFN3, TBC1D5, TMEM184B, EDA2R, HEXD, ZNF580, TKT, ZDHHC24, TSPAN3, CBX6, SP8, RB1CC1, IDS, HIC1, TMEM219, ZNF775, MCF2L, H4C14, SNN, TPRA1, RAB11FIP3, ABCA2, TSC22D4, SLC12A7, HEXIM2, C1RL, FBXL15, DYNLT4, PNPLA2, MAPK7, USP21, SPG7, MTSS2, FUZ, ZER1, CBLN3, DDT, ANKRD13D, PGLS, HSD17B1, PSMB9, RAI1, DPM3, ZNF646, IFI6, CMBL, CTF1, UBQLN2, MINDY1, ARAF, RHBDL1, BAD, SH2B2, HEXA, DCAKD, TBL2, ABTB1, PLXNB1, TYSND1, DPP7, AGPAT2, RRM2B, DCAF8, CLSTN1, BCHE, ZC3H13, ZNF771, HUWE1, PAM, PPP2R5A, TMEM134, DNPEP, SALL2, LHPP, ZMIZ1, TMEM129, PKIG, FAAP20, SMARCC2, DPAGT1, FKBP2, EIF4G3, MAP3K12, CCDC106, B3GAT3, MARF1, MEST, ZNF746, BICRAL, SLC25A23, TNFSF12, PABPN1, ZNF337, KIAA2013, STK11, VWCE, TMED4, PTOV1, NSD3, CES2, TBC1D3G, PLBD2, NAGPA, CNOT12, D2HGDH, CNTNAP1, PHF11, LSM14B, TMED7, ZNRF2, PANK1, DAG1, BAHCC1, ZNF76, ZNF444, SSBP4, ORAI3, STXBP1, CLPTM1, DNAJB2, PLA2G6, MICALL2, PRAF2, ALG12, GTF2IRD2B, PYGO2, SNPH, FAM89B, THAP8, MAEA, AJM1, KDELR1, PEX5L, NLRX1, CC2D2A, TLE5, CDC42BPB, PDE6B, PIDD1, PATZ1, TCEA3, SMPD1, ERP29, AKT1S1, GJC2, DENND6B, THEMIS2, PPM1D, CRELD2, GMPR2, CCDC157, HS2ST1, FAM221A, SPIRE2, RTL6, DDX43, B3GALT4, CHID1, MGAT4B, LPGAT1, KLF15, RFX1, PEX11G, GSDMD, KLHL24, DTX3, NBDY, B4GAT1, RBM33, BRD1, REX1BD, PPP1R3G, SYNM, HIPK2, NUDT22, TMEM63B, P4HTM, PCDHGB5, THAP11, HSPA1A, MCRIP2, SLC12A6, PRDX2, HYAL2, RAB4B, ISYNA1, NUDT9, ACBD6, CDKN1C, INAFM1, BTBD2, SKIC2, DEDD2, TUBGCP6, PIK3R2, RAP2B

Column: 41514_2026_388_MOESM6_ESM.xlsx-gainsboro-Unnamed_0
Genes (910): TCF7L2, MAPK10, GXYLT2, BBX, GET1, MASP1, SLC35B2, TMEM51, STON1, SLC7A11, CASK, ZNF517, TMEM86A, TBCEL, AKR1B10, EFNA4, PCDHB7, LHFPL6, RCBTB2, TCEA2, LMBRD1, SMIM14, UBB, PLPP5, SPACA9, H1-2, SHF, KCNE3, ANKRA2, CYRIA, PNMA8B, ABCG1, GAS1, PLEKHO2, PDE3A, PRDX4, MGST2, PCDHB14, FKBP10, BDKRB1, SLC46A3, DYNLT3, ATP2C1, MITF, FGF7, INSYN1, ITM2C, PDPN, ORMDL3, PMP22, AKIRIN2, DDR2, LURAP1L, PSAP, ADAM9, PEAK1, ANG, ZFP36L1, IGFBP4, DENND2A, POMGNT2, TMEM185A, GNS, ZNF449, ITFG1, CD81, RETREG3, VLDLR, PLD1, PLSCR4, PRRG1, TAPT1, BDH2, RECK, JAM3, ERMAP, OPRL1, DKK3, ZNF610, BEST1, GDE1, SLC44A3, ARID4A, ADIPOR1, ABCC6, FEZ1, RNASE4, ARRB1, FMOD, PCDH18, CTBS, ASAP3, ABCA8, ANO3, LDB1, MFAP4, FKBP7, DYNC2LI1, FAM234A, SPON1, PIM1, OSR2, TMEM59, ZC3H12B, GGT7, SMO, KCND2, ADM, PCYOX1L, AHCYL2, TMEM178A, CUX1, PCDHB8, CACNA1C, WFS1, F2RL2, NT5C2, SELENOF, PIR, SGSH, CCDC69, TPCN1, FAT4, TCF21, SESN3, RNF150, RNF11, CYP26B1, TNFRSF21, ACCS, ZNF497, ACVR1B, SMPDL3A, TMEM243, HBP1, CAT, RBL2, TRIQK, STOM, RGS18, TBC1D14, MCTP2, C1S, RCN2, METTL24, RIPOR2, SMARCD3, PTGER3, DPYSL2, YPEL4, PRNP, PCDHGA4, RPN2, FHL1, NBR1, PGRMC1, NCSTN, TFPI, PON2, SERINC1, CPE, BTN3A3, PARD3B, VSTM4, NHS, TMEM42, ADAMTS5, ISCU, LRRC75B, GSTA4, ATP6AP2, TMEM59L, SIDT2, CTR9, TMEM26, MANBA, FTL, MAN1C1, RNF44, UNC119, GOLM2, SARAF, SAR1A, FYCO1, CYP4V2, SCPEP1, ZCCHC24, BDKRB2, SELENON, ITIH5, HMGCLL1, LRRC27, FIBIN, MOV10L1, TBC1D8B, DYNC1LI2, FBLN1, TMTC3, MLC1, PCSK5, ADAM23, PLPP3, BSDC1, GRK5, GALNT11, GIMAP2, SERF2, F2R, SRPX, DCHS1, RGS2, DNASE2, NGRN, CRYBG3, GLT8D2, HECA, FBN2, DTX4, SRP14, IQCK, NTN4, RARRES2, TTLL1, ACO1, TM2D1, CDK19, PTGFRN, LDAF1, NCOA4, ZMAT3, RGS5, DHX58, HEPH, FER1L6, JCAD, PTH1R, PHEX, CABYR, PBXIP1, RNF122, PCYOX1, ERP44, CLN5, EPAS1, DDR1, SNRPN, KCTD18, ATP8B4, ERLEC1, DENND11, CYBRD1, VCAM1, SLC12A8, RBM43, S1PR3, RGCC, PLEKHH2, PTCHD4, ZNF383, KBTBD11, TMEM231, SMARCA2, DDX60, STIM2, RTP4, ANTXR1, KIAA0232, LTBP4, PTTG1IP, CCDC120, CLCA2, JMY, LYRM9, RNF130, HSD17B4, TMEM198, HADHB, STAT1, TBC1D20, ALAD, IL1R1, XAF1, TNS3, SLC15A3, APLP1, TCTN1, NUCB1, TCEAL7, PDE5A, ADAMTS7, GPR137B, B4GALT5, LAMP2, TBCK, ZNF862, ADAMTS13, AZIN2, DRAM1, GAB2, TCTN3, PIK3R3, USP11, MFSD1, FBXL7, TANC1, TGFBR2, CYGB, ADORA1, FKBP9, MKRN1, ELOVL3, PRCP, VKORC1, ADAMTS8, SCN2B, GALC, TOR1AIP1, SHISA4, NFE2L1, TSPAN6, PLAAT4, PGD, F8, SLC2A12, ADAM17, MMADHC, ARHGAP45, PDE7B, LUM, HGSNAT, WBP1L, CD99L2, MTA3, ATRN, SEZ6L2, KANSL3, PELI2, PEX2, BRD3, FAM13C, IGDCC4, TMOD1, ELANE, ABHD8, ANKRD33B, SESTD1, LXN, COL9A2, COQ8A, SERPING1, KIF3B, HACD3, TMED10, PLEKHA6, WBP1, AXIN2, ADCY6, TLCD2, ME1, CYB561, GLG1, ACKR3, COA5, ZRANB1, NFE2L2, SVEP1, SAT1, DNAL4, SLC25A36, FGGY, CCDC186, NLGN2, TMEM91, USP46, IFNGR2, HMCN1, KIZ, MESD, PRUNE1, MAP4, IPMK, GABARAPL2, RIDA, KDM5B, RABL2A, FANK1, PCMTD2, TLK1, TRIM38, TCAF1, SLC1A7, DENND4A, STAT3, GBP2, PLEKHG1, TTC28, ACOXL, DRAM2, PLOD1, A4GALT, ST3GAL1, ABCA6, PRRT2, KIAA0319L, GPRC5B, PRDM11, SAMD5, WNT2, NAPB, GPR137, VPS39, PTK7, P2RX6, SNX29, CCN4, ANGPT1, ZSCAN31, PTPRA, STAR, NIPAL2, GDF11, PDCD4, TNFRSF1A, BTN3A1, SYNGR1, DHRSX, PEX5, YPEL2, NME4, NINL, PC, PLPP1, SUFU, TMEM123, BIN1, ABCA1, MEGF8, PCDHB13, F10, GPRASP1, ROBO1, SSR4, LETMD1, POSTN, SH3BGRL, ACSS3, SH3BP5, FAM149B1, ZEB1, ZBTB47, NQO1, TSPAN9, UNC93B1, ZC3H7B, C1QTNF6, MAGT1, MGST1, GPX3, ABLIM3, ARL6IP5, CDC14B, GRINA, RCAN2, PCDHB16, IFIH1, GTF2I, NPR2, TDO2, ZDHHC14, FBXO30, ZBED3, FNDC3B, SERPINF1, UNC119B, APP, COLEC10, PALM, CETN2, DNAJC4, GSTM2, OXER1, ZNF397, DNAI3, L3MBTL1, IFNAR1, NTN1, LPCAT3, ROR2, PDK2, TSPAN11, TP53, SNAP25, CDH11, PDGFRA, GSTM3, MBTPS1, BCO2, SLC2A10, BICC1, MANSC1, EXPH5, CD302, SSH3, SELENOM, ZNF446, LRP1, TEX264, HSD17B2, ZNF219, FMNL1, TMEM230, ANGPTL2, RASL11B, SLC43A2, PKDCC, COL18A1, ENOX1, DHFR2, ROBO2, MTURN, GOLPH3, COL3A1, ACVR1, KCND1, PHF10, SKP1, ACYP2, TTC17, LRP10, FBN1, ZNF436, HDAC4, MACROH2A2, BBS1, B3GALNT2, ABCD4, ZNF106, CFAP44, TWSG1, CTDSPL, RNF13, MTARC2, ARHGEF25, ADGRB2, STIM1, TMEM140, KIAA0930, HNMT, AK3, TMEM8B, CEBPB, QSOX1, FAXDC2, P4HB, SLC29A3, TMEM98, DNAAF9, BCL2L2, PTGIS, LAMA3, DNAJC25, TTC3, MAPRE3, ALDH1A1, FYN, ATP6V1A, ZFPM2, CFAP210, ADGRD1, SLC22A17, HEBP1, DCAF5, CHD3, CD200, SLC40A1, KSR1, PIK3IP1, GUCY1B1, RNF103, ZBTB34, ZNF667, APLF, SLC18B1, PAQR7, PARP9, SNCAIP, ARMCX3, EAPP, SCD5, ANO4, NBPF3, MDK, SLC48A1, EPHB4, WARS1, NISCH, LAYN, HSD17B11, MBTD1, SGCB, ISLR, COL5A2, NOMO1, DCN, SASH1, ABCC1, RHOBTB3, CYP11A1, SMAD9, RHOBTB1, PTEN, ST3GAL5, GLT8D1, PLSCR1, CPQ, PLD3, ZNF528, ARRDC4, TNFSF10, TSPYL2, MXRA7, RASSF4, GOLGB1, POFUT2, LPAR6, PRR5, SEPTIN2, CYS1, PCDHB5, ALDH3A2, GCC2, DST, IL13RA1, DIPK1A, ANGPTL1, DSEL, FGFR1, TM9SF2, PPP1R3C, CDC42EP5, SMARCA1, ADHFE1, CRTAP, STS, SLC35E2B, STAT5A, PITPNM2, RNF141, PNPLA7, TP53I11, GABARAPL1, FBLN5, SH3D19, HINT3, PURG, TBC1D2B, GRAMD4, EBF4, FAM8A1, ARHGAP20, CABLES1, NYNRIN, PGRMC2, SULT1C4, NFATC1, HS6ST1, CASTOR1, IFT20, LTBP3, REEP5, CTSF, PTGR1, SMIM43, TSPAN12, EDEM2, ARHGEF3, PLTP, SNAI2, RCN1, IRAG1, CAMLG, TRANK1, SMAD3, ITGAV, SCP2, GUCY1A1, DNAJC1, PARP14, TPST1, PSD, ZHX2, LGMN, PRRT3, BBS4, DUSP22, SH3BGRL2, ZNF467, FMO2, RRAGB, BMERB1, ZMYM2, CALCOCO1, ADAMTS14, GLDN, TRAPPC6A, SETBP1, TMEM116, CLIP1, GASK1B, KIAA1191, TDP2, TXNRD1, DIXDC1, CTSO, MRC2, MPPE1, PDGFD, ADGRL1, CACNA1G, ADD3, MAN2B1, HLA-E, GALNT5, TRAM1, PLEKHA5, EXTL2, YPEL3, NDN, ATP6V1G2, SGSM2, EPB41L2, PARD6G, GAA, YPEL5, BMP4, ALPK1, PCDHGB3, ING4, CBX7, C1R, BLTP1, AMFR, CERCAM, PLPPR4, ALDH1A3, TM2D3, LAMB1, PEBP1, NCOA7, EDIL3, HSD11B1L, NR2F1, S1PR1, SLC39A9, BBS9, HPD, TCF7L1, DHRS3, PIGV, DHRS12, IFT70A, GPR155, RARRES1, CREG1, TMEM35B, KCNJ2, LACC1, PCDHGB1, FAM229B, BCAS3, SELENBP1, APOL1, FAM171B, PDIA5, CSAD, MAP3K5, FBXO32, PAMR1, SLC25A29, TMEM176A, KLHDC2, CDC50A, SULF2, PLPPR3, ITM2B, ATOH8, SLC49A4, PLAG1, PLA2R1, CCND2, ATRX, ZFP36L2, N4BP3, ZNF226, PLXDC2, YIPF3, ACSF2, EFEMP2, HIBCH, PTPRM, TTLL3, PGAP3, SYNPO, TM9SF4, PGBD5, TUBG2, ZFP14, SNX3, TEX26, H6PD, L3MBTL3, NDFIP1, ARHGAP5, BABAM2, MAP6, SMAD1, DENND10, ENTPD1, KTN1, FRAT1, RNF20, PCDHB9, CROT, IFT43, RHBDD2, SSBP2, KLLN, RSPO1, CYB5D2, ST6GALNAC6, PRDX6, ACAP2, CIBAR1, HR, WDR31, RNF145, RARS2, TEK, PCDHB10, LGALS3BP, EXT1, IL15RA, ELMO2, CORO6, APOL6, CEPT1, FRK, DSE, ATG14, TMEM225B, FCGRT, VPS13B, EFEMP1, MPDZ, SIAE, KATNAL2, ASPA, SHFL, SUMF1, AKR1C3, GALNT2, SUSD6, ARB2A, PCSK2, LASP1NB, EPHX1, GINM1, MARCHF8, TMEM50B, MMP2, VAMP4, OSBP, PRKACB, TMEM176B, NCOA2, MXRA5, COL14A1, PJA2, ADH1C, SIL1, PCDHGB4, SLC38A4, IFNGR1, GALNT15, PODN, TGOLN2, PCDHB15, CSPP1, ATXN1, NBL1, KCNH2, ANKRD24, GLB1, TESK2, CCDC102A, TSKU, OAZ2, OS9, ZNF224, HAAO, OSBPL2, BTD, CCDC127, PCDHGA6, WIPI1, SLC45A1, ECM2, HGF, LMAN1, MSI2
